Paper: PMC3122147
Gene lists read by software from the paper's tables and supplementary files (Rummagene). Names were converted to human gene symbols, whatever the organism studied; row order is not kept.

Column: v1.xml-Table_2-Nearest_gene_transcript
Genes (10): TRIM65, MTHFD1, PMF1, FOXP2, RECK, COL25A1, PDCD11, PTGDR, DROSHA, TRIM47
